Source: Rummagene, which extracts columns of genes from supplementary tables. Genes are given as human symbols even where the study used another organism, and not in the table's order.

Genes (10): C12orf57 C2 C3 C4A C5 C6 C7 C9 PLAC8 SUPT20H
Column: sensors-22-02045.nxml--Example
Caption: Fifteen cases were simulated and their results are shown in **Table 3**  Simulation results of the exampleInit T′C1C2C3C4C5C6C7C8C9C10C11C12C13C14C15

Paper: PMC8914695
